Paper: PMC11220153
Gene lists read by software from the paper's tables and supplementary files (Rummagene). Names were converted to human gene symbols, whatever the organism studied; row order is not kept.

Column: fncel-18-1397658.nxml-Table_1-ID
Genes (9): IL6, IL1B, IL10, TLR4, TNF, PTGS2, CXCL10, YWHAZ, CXCL2
